Paper: PMC12299553
Gene lists read by software from the paper's tables and supplementary files (Rummagene). Names were converted to human gene symbols, whatever the organism studied; row order is not kept.

Column: metabolites-15-00426.nxml-Table_1-Gene_Name
Genes (9): AP1S2 ARMCX2 C5AR1 CD37 CD53 CHPT1 DNASE1L3 EMP2 FCGR3A

Column: metabolites-15-00426.nxml-Table_2-Gene_Name
Genes (9): AQP7 CUL1 DDX24 GDE1 LRRC42 LYSMD2 PDZD9 UBL5 VPS72

Column: metabolites-15-00426.nxml-Table_3-Gene_Name
Genes (9): AP1S2 AQP7 CD37 CUL1 EMP2 FCGR3A GDE1 UBL5 VPS72
